Paper: PMC6294242
Gene lists read by software from the paper's tables and supplementary files (Rummagene). Names were converted to human gene symbols, whatever the organism studied; row order is not kept.

Column: mmc3.xlsx-Sheet1-DiscoveRx_Gene_Symbol
Caption: 3 mM. We found that multiple kinases were significantly inhibited by nicotinamide (Figure 4B; **Table S2**)  Table S2. Screen Results of KINOMEscan (ScanEDGESM Kinase Assay Panel, 97 Kinases), Related to Figure 4
Genes (81): ACVR1B AKT1 AKT2 ALK AURKA AURKB AXL BMPR2 BRAF BTK CDK16 CDK2 CDK3 CDK7 CDK9 CHEK1 CHUK COQ8A CSF1R CSNK1D CSNK1G2 DCLK1 DYRK1B EGFR EPHA2 ERBB2 ERBB4 FGFR2 FGFR3 FLT3 GSK3B IGF1R IKBKB INSR KDR KIT MAP2K1 MAP2K2 MAP3K4 MAP3K9 MAPK10 MAPK3 MAPK8 MAPK9 MAPKAPK2 MARK3 MET MKNK1 MKNK2 NTRK1 NUAK2 PAK1 PAK2 PAK4 PDGFRA PDGFRB PDPK1 PIK3C2B PIK3CA PIK3CG PIM1 PIM2 PIM3 PLK1 PLK3 PLK4 PRKCE PTK2 RAF1 RET RIOK2 ROCK2 SRC SRPK3 STK11 STK32C TEK TGFBR1 TSSK1B ULK2 ZAP70

Column: mmc3.xlsx-Sheet1-Entrez_Gene_Symbol
Genes (90): ABL1 ACVR1B AKT1 AKT2 ALK AURKA AURKB AXL BMPR2 BRAF BTK CDK16 CDK19 CDK2 CDK3 CDK7 CDK9 CHEK1 CHUK COQ8A CSF1R CSNK1D CSNK1G2 DCLK1 DYRK1B EGFR EPHA2 ERBB2 ERBB4 FGFR2 FGFR3 FLT3 GSK3B IGF1R IKBKB INSR JAK2 JAK3 KDR KIT MAP2K1 MAP2K2 MAP3K4 MAP3K9 MAPK10 MAPK11 MAPK14 MAPK3 MAPK8 MAPK9 MAPKAPK2 MARK3 MET MKNK1 MKNK2 NTRK1 NUAK2 PAK1 PAK2 PAK4 PDGFRA PDGFRB PDPK1 PIK3C2B PIK3CA PIK3CG PIM1 PIM2 PIM3 PLK1 PLK3 PLK4 PRKACA PRKCE PTK2 RAF1 RET RIOK2 ROCK2 RPS6KA3 SRC SRPK3 STK11 STK32C TEK TGFBR1 TSSK1B TYK2 ULK2 ZAP70
